Paper: PMC3504294
Gene lists read by software from the paper's tables and supplementary files (Rummagene). Names were converted to human gene symbols, whatever the organism studied; row order is not kept.

Column: fcimb-02-00142.nxml--Gene
Caption: Candida spp. are commensal colonizers of humans but not of mice (Savage and Dubos, **1**)  TLR polymorphisms associated with increased susceptibility to fungal diseasesTLR1TLR3TLR4TLR6TLR9
Genes (5): TLR3, TLR1, TLR9, TLR4, TLR6
